Paper: PMC3541237
Gene lists read by software from the paper's tables and supplementary files (Rummagene). Names were converted to human gene symbols, whatever the organism studied; row order is not kept.

Column: pone.0053685.s010.xls-Sheet1-Unnamed_1
Caption: miRecord and miR2Disease. The remaining 996 miRNA-target pairs were used as gold standard data (**Table S1**)  Detailed information for 996 gold standard targets tested by mirTarPri. (XLS)  Click here for additional data file
Genes (553): NOTCH1, PTPN1, HRH1, PROX1, KIF20B, BDNF, DDAH1, NID1, ITGB1, LMNB2, MMP13, NUMBL, PKM, S100B, EIF4E, MET, E2F6, SOX4, ADORA2B, COL4A2, UBE2F, PLAG1, TNFSF11, TFRC, RAB11FIP1, NUMB, ING4, FMOD, NFYB, RELN, NKRF, BAMBI, MTA2, TXNIP, EPHA2, NPTX1, PPM1D, BNIP3, WNT3A, NOVA1, TGFBI, VAMP2, NR1I2, PTEN, TSPYL2, ABCG2, GRIN2A, CDC7, JUND, HOXC8, CCL2, ERBB4, CDK6, COL3A1, MCL1, MAGEA6, ADAM12, BMPR2, CD274, RHOA, CYP24A1, BMF, ICAM1, SIRT1, GAPDH, MSH3, KIF2A, PPIF, DKK1, KIF23, FOXJ3, UBE2I, FOS, MAPK9, HOXA9, PHB1, DAB2IP, CTNNB1, SFRP2, CRIM1, PEA15, TOM1, BIRC6, FGFR1, MUC1, FOXO3, MYB, SP1, MAPK14, RHOC, DET1, ACVR2A, LPL, CD40LG, TAGLN2, DMD, TWF1, TAC1, TICAM1, SLC11A2, AACS, STAT3, KLF4, SLC15A1, MYO6, STAT1, CCNE1, MRE11, MSH6, NFAT5, VOPP1, PIM1, GRB2, RASA1, PRPF38A, ADAMTS9, PPP2R2A, CDKN1A, STRADB, BMP7, ATP5F1B, ZBTB18, SMYD3, MMP2, ATP6V1B2, FAM117B, PIAS1, HSPB6, MAPK11, DTL, ATF6, ROCK2, TNFSF10, PTPN11, CDK8, TNC, KCNH2, NCOR2, RAN, IMPDH1, SNCA, E2F2, DVL2, APP, LIN28B, RET, CNN3, CCN2, ENTPD4, USF2, WNK1, BCL2L11, RARG, PAK1, ETS1, HRAS, RACGAP1, PPP3CA, MAGEA12, CDH1, MTAP, JAK1, KLK6, MMP16, MAP3K2, NPNT, CDK2, TWF2, ARHGEF3, PDCD4, MED1, KMT2A, TSHZ3, TPD52L2, TAF10, RAB34, NTRK3, KDM1A, HIVEP2, POLD1, TNFSF12, CUL5, NRAS, BACE1, ZIC3, FGB, GPD1L, SOX5, POLR3D, DAXX, PRDX6, TOPORS, HDAC4, EZR, VCL, LEFTY1, MICA, BAK1, RBMXL1, AGO1, ATP1A2, CTBP1, EFNB1, XPO6, ABCA1, AP3M2, CLOCK, FOSB, IKBKE, RAB6B, CASP9, CPEB3, GALNT10, IRF4, NFATC2IP, LATS2, PRMT5, NR3C1, HOXB5, BBC3, ESR2, BCL6, FADD, MATR3, TNRC6A, RUNX3, NFKB1, AP2M1, HMGA1, NCOA6, RECK, CAB39, FUNDC2, NKIRAS2, FAS, PTPRO, ARNT, FLI1, ERCC3, AKT2, ATM, CXCL8, GRN, BIRC5, PPM1A, TP73, THRB, FOXO1, PRKAB1, HIPK2, ACTN1, VDR, DSTYK, ITPR1, RUNX2, FBXO31, CBX7, SLC7A5, SNAP25, KIT, DDX5, ELAVL1, CCNE2, ELAVL4, XPA, IL18, ITGA5, EDN1, ARID3B, TRAF6, SIX1, SNAI1, FGFR3, MLH1, MAGEA3, TMEM184B, IFNGR1, ARPC5, PLAU, XBP1, TP53, AXIN2, KRAS, E2F1, EID1, CHUK, TET1, ARID4B, MEOX2, TP53BP2, BNIP2, TIRAP, GNAI2, HIPK3, MYLIP, FBN2, RASGRP1, ZFPM2, CPEB4, FZD3, MECP2, PTGS2, CXCL12, EZH2, KAT2B, ARHGDIA, ARID1A, DICER1, NR4A2, WNK4, CACNA1C, MMP24, CHEK1, BACH1, CHD4, ABCC1, SELE, P4HB, RHOB, CYP8B1, CDC25A, IL24, RAC1, ZNF652, KREMEN2, NPC1, MAP3K7, LEFTY2, VEGFA, STAT5A, MCM2, CD34, PLA2G4B, ANK2, IL1A, CCNF, SOX2, COL1A2, CREB1, ITGB3, COL1A1, ESR1, IGF1R, APC, PSEN1, UBAP1, EED, CCND3, TUSC2, EFNA1, MAP1A, FGG, CASP8, CLINT1, PIK3R1, CCN1, LIF, CCND2, UCP2, MCM10, CCNT1, PA2G4, TOB2, SMARCB1, TGIF1, CBFB, MEF2D, ZNF763, ATXN1, HGS, BCL2L2, HMGA2, ST14, PPARG, TGFBR2, SPI1, CPT1A, PPARA, GADD45A, YES1, YY1AP1, HSF2, COL4A1, TRIB1, LARP4, JMY, RASD1, BCL2L1, ROBO1, NCOA3, SPP1, SOX6, HOXA10, MYC, NOTCH2, SPRY2, DDR1, BRCA1, RGS3, TBX19, GLUL, PTPN13, MSH2, DNMT1, G6PC3, SRSF1, FOXP1, UBE2Q1, CDKN1B, BRD3, TIAM1, IKBKB, HPSE, CXCR4, BMI1, FSCN1, CCND1, IRAK1, NFKBIZ, MAP3K12, SOCS4, FAF1, TIMP3, NF1, CYLD, CEBPA, NFIX, TLR2, ITGA11, NR2E1, EGR2, TRIB3, VIM, IL32, SULT1A1, MCM5, EGFR, MIS12, YAP1, E2F3, RPS6KA5, CCNA2, POU4F2, RABEP1, GSK3B, CDKN2A, CPEB2, KLF13, AFF1, HIF1A, CDC42, MAD2L1, CYP7A1, FBXW7, RAD52, SNAI2, POU5F1, NCAM1, AKT1, UBAP2, SATB1, SMAD4, MAPK1, HOXC13, NR3C2, ABCB1, ANLN, HOXB7, INPPL1, JAZF1, RAF1, CREBBP, MYCBP, DLG5, MPRIP, PRDM1, SMO, SEC24D, BCL2, SOD1, CDC14A, ELK3, MBNL2, IFNB1, BTRC, CD44, LRP1, IL6R, SIGMAR1, KLK10, MAP3K9, HMOX1, MED13, DUSP2, ROCK1, MTA1, SUZ12, JUNB, ITGB8, TGFBR3, ISCU, MNT, TSC22D3, HDAC8, IL6, SOD2, PPP2R5A, PAX3, SET, ARPC5L, TP63, CDC6, DFFA, CASR, EGLN3, CAMK2G, MAFB, AGO4, ANXA11, HOXB8, MAP2K1, NIT1, BTK, HNRNPK, SMAD5, RB1, MAPK8, HNF4A, TGFBR1, NOTCH4, FOXA1, FGA, TMC7, ERBB2, STAM2, AKT3, WNT9B, MAP3K10, ABCE1, CCL4, ADAM17, MRPS27, CDK4, MEIS2, DDIT4, YY1, RDX, POU2F2, NUP93, SLC7A11, MAGEA2, WEE1, EBP
